Paper: PMC10238845
Source: Rummagene, which extracts columns of genes from supplementary tables. Genes are given as human symbols even where the study used another organism, and not in the table's order.

Column: main.pdf-7-TGF_1
Genes (10): PTEN, F2, HGF, EGF, ERBB2, TP53, VEGFA, IRF6, TNF, CSF2
